Paper: PMC10689114
Source: Rummagene, which extracts columns of genes from supplementary tables. Genes are given as human symbols even where the study used another organism, and not in the table's order.

Column: 10-1055-s-0043-1777005.nxml--Movement_disorder
Caption: facial dyskinesias, myoclonus, and paroxysmal dyskinesias were all reported in association with SPG ( **Table 1**)  Movement disorders associated to hereditary spastic paraplegia (SPG)SPASTADARSPG7XLR
Genes (15): ALDH18A1, AP5Z1, B4GALNT1, CAPN1, ENTPD1, FA2H, KIF1A, KIF1C, KIF5A, NIPA1, REEP1, SPAST, SPG11, SPG7, ZFYVE26
